Gene lists read by software from the paper's tables and supplementary files (Rummagene). Names were converted to human gene symbols, whatever the organism studied; row order is not kept.

Genes (5): FKBP5, MKI67, SPP1, TGM2, UBC
Column: media-3.xlsx-Sheet1-Supplementary_Table_2_Sequences_of_the_single-molecule_RNA_FISH_probes_used_for_our_experimental_datasets

Paper: PMC10862914
